Paper: PMC12580451
Source: Rummagene, which extracts columns of genes from supplementary tables. Genes are given as human symbols even where the study used another organism, and not in the table's order.

Column: JNE-37-e70086.nxml--Target_mRNA
Genes (6): AR GAD2 GFAP GPER1 P2RY12 SLC39A9
